Paper: PMC6211742
Gene lists read by software from the paper's tables and supplementary files (Rummagene). Names were converted to human gene symbols, whatever the organism studied; row order is not kept.

Column: pone.0206785.s002.xls-Sheet1-gene
Caption: and cancer stromal cells, as expected relatively few were observed in tumor epithelial cells (**S1 Table**)  Gene expression of secreted factors increased in each cluster.(XLS)  Click here for additional data file
Genes (50): ANGPT2, ANGPTL4, CCL20, CCL3, CCL4, CCL5, CRLF1, CX3CL1, CXCL1, CXCL10, CXCL12, CXCL14, CXCL2, CXCL3, CXCL8, CXCL9, EGFL6, EGFL7, EREG, FRZB, FSTL1, GDF15, HBEGF, IFNG, IGF1, IL18, IL1A, IL1B, IL1RN, LTB, MDK, MST1, PDGFA, PDGFB, PIK3IP1, S100A14, S100A2, S100A6, S100A8, S100A9, S100P, SFRP2, SFRP4, TNF, TNFSF13B, VEGFC, WFIKKN2, WNT5A, XCL1, XCL2
